Paper: PMC3125482
Source: Rummagene, which extracts columns of genes from supplementary tables. Genes are given as human symbols even where the study used another organism, and not in the table's order.

Column: v1.xml-Table_1-Unnamed_8
Genes (7): CDH17, EPHB1, UBE3C, UST, BMP7, RORA, IL11
